Paper: PMC10667838
Gene lists read by software from the paper's tables and supplementary files (Rummagene). Names were converted to human gene symbols, whatever the organism studied; row order is not kept.

Column: ADVS-10-2303561-s005.xlsx-A3SS_sig_AS_events-geneSymbol
Caption: Supplemental Table 3  Click here for additional data file
Genes (152): CUTA, ZNF23, ZNF276, LETMD1, ZNF346, FAM149A, BCLAF1, HNF1A, SERPINE2, GZF1, ZFP90, UAP1, LINS1, ZNF584, PHF23, TRMT44, XRCC3, NAGA, CDCA3, FOXP4, RNF111, DDX55, SMAD7, IRF3, PAK1, TMEM25, BTN3A1, SNCB, HEXIM2, ATP5IF1, ZNF419, PCBP4, IGBP1, TMEM205, POLM, KNOP1, TP53I13, LAS1L, KREMEN2, FOXP1, TMEM263, TRPM7, SLC29A2, LACTB, NR4A2, SUN1, PLA2G6, SLC35B1, ZNF302, TMEM209, ABHD14B, EEF1D, GATD1, KALRN, NPR3, UROS, CIRBP, ING4, ZNF639, NSUN5, RAPH1, DNAI7, SUPT7L, PCNP, TM2D2, RARS2, ZNF133, PHKG1, AFG2B, TRMT11, SYN1, FBXO44, PXK, HNRNPA3, NDRG2, FKBP7, ZNF160, TRDMT1, CEP112, FGD3, CAP1, RABL2A, PABIR3, ADAT3, ARFIP2, POC1A, FDXR, MITF, TLK2, WDR20, ACBD4, FAM120A, USP39, NT5C2, DDX59, OGG1, GMEB1, ADORA1, FGFR1, PHPT1, RCBTB1, SLTM, HMGN3, ANKRD9, ANKRD26, RWDD4, PLEKHH3, SLC26A6, STK33, NAP1L4, DDIT3, OPTN, YPEL1, MARCHF2, SEC22C, UNC50, SPDL1, CD101, NPAS3, DAZAP1, CEP170, EXOC7, TGFBR3, GTF2I, ZFAND2B, ELP1, SHISA8, CCDC138, KBTBD4, ILK, ZNF7, TECR, NRCAM, RANBP3L, ZSCAN5A, ZNF197, CD58, DRAM2, PLPP5, SETMAR, ZFP37, WSB1, CNDP2, OSR2, ABLIM1, DEPDC5, FKBP8, TFB1M, ATP11A, SIGMAR1, PSIP1, TSACC

Column: ADVS-10-2303561-s005.xlsx-A5SS_sig_AS_events-geneSymbol
Caption: Supplemental Table 3  Click here for additional data file
Genes (201): NCBP2, MRPL55, CCDC57, CCDC51, ZNF260, PABPC4, S100A16, ZNF532, STMN3, CLEC16A, MFSD11, WDR83, NCBP1, METTL23, OSBPL3, BAG5, GON4L, SENP1, ZNF431, ZNF30, AKT1S1, HSCB, TRIR, CTNND1, ATAD2B, ALG3, TRMT11, ZKSCAN7, ZNF567, TSLIG1, HP1BP3, CCDC66, ST3GAL4, IVD, MGAT1, NEK1, CERS5, ACSF3, SMIM19, SMC2, RAPGEF2, HES4, FAM47E, WDR49, ANKLE1, TTPAL, ARSA, ESYT3, THBS4, B3GAT1, MITD1, FDXR, RPA2, ZNF518B, GEM, ANAPC10, SLC8B1, ZNF266, MFAP4, AKAP9, EEF1AKMT2, PLA2G6, SMUG1, MBOAT2, ZNF638, RPL6, PLXNB2, TXLNA, EOLA1, TYW5, PDP2, TMEM230, MSTO1, PARP9, GET1, PWWP2B, ZNF32, USP25, KRIT1, TMEM181, ZNF7, ZNF341, FAM111A, PTPRZ1, MECR, ZNF776, PVR, ZNF429, GPR161, LYPLA1, MTIF2, PLD2, ABI2, GLOD4, RABL2B, THRB, FNDC11, PMS1, ALG9, ITPRID2, NOP16, PHACTR4, TMEM218, KRABD3, ZNF224, CLDND1, TMEM9, TMEM169, CUTA, PEA15, SNX17, KHNYN, NT5C2, CBLB, ZNF331, PTBP3, THTPA, ING4, ZNF454, LETM2, NEK11, OARD1, NTPCR, AHCY, GOSR1, INPP4A, NOL8, ZNF227, SRSF5, PHOSPHO2, NUDCD2, MARCHF7, SAXO6, TMEM179B, FAN1, TRIM7, IFI35, DCAF8, MFSD2A, SMARCC2, ATP5PF, ETF1, ARPC4, HNRNPH1, KHSRP, SLC35B3, BFSP1, SLC39A11, DPH7, ZBTB48, IFTAP, INTS10, PAQR3, PER3, ARHGEF9, POMT1, TMEM68, SLC41A2, ERCC3, ADAMTS13, ZNF557, TOP3B, ENTPD4, NRP1, HNRNPC, ZNF462, NCOR2, POLI, CAP1, RAB36, PARP6, CCDC90B, MKNK1, THUMPD2, TTC31, FANCD2, ZNF37A, TACC1, YJU2B, RCC1, WDR53, TSNAXIP1, PACRGL, BCS1L, TRMT2B, CHRNA10, EPB41L5, ZNF879, ASCC2, NIPA2, MLH1, TENT2, NDST2, TANGO2, SLC12A9, USP19, KLHL24, LZTS3, INTS2, EDA2R, CLDN12

Column: ADVS-10-2303561-s005.xlsx-MXE_sig_AS_events-geneSymbol
Caption: Supplemental Table 3  Click here for additional data file
Genes (285): PARPBP, TADA3, NEURL1B, ZSCAN20, ANKMY1, SBNO1, BCS1L, ARPC1A, GSN, ABHD18, PSAT1, ARMC8, DYNC1H1, MEMO1, PDPR, CTBP2, NAP1L1, MSH6, AASDH, NOP58, TCFL5, CARF, MARCHF7, ZC3HC1, ERC1, RPS20, TRAPPC4, MAP2K2, GIGYF2, HNRNPA2B1, TMEM14B, CIB1, CCNI, RALY, DGKZ, SPAG9, ECI2, FLACC1, EI24, SPARCL1, SAXO2, NT5C2, SLC20A2, GCSH, TRAPPC9, TRNAU1AP, TMEM25, BCAP29, RPN2, TRDMT1, MRPS15, CMC2, CADPS2, DNM2, CNR1, SLC25A29, OLA1, NMRAL1, DYNLRB1, COX5A, MPV17, MED24, TSLIG1, CEPT1, CPNE2, HLCS, METTL23, POSTN, CSNK2A1, ATE1, ATP7B, METTL5, GUK1, USP39, EXOG, FOXP2, SAXO4, ARRB2, BCL2L12, EPB41L2, TEX9, COPS3, P4HTM, AAMDC, TBC1D12, IMMP1L, CNIH4, ENKD1, HNRNPH3, CDC23, XPOT, RPL13, MYG1, TUT4, LDAH, COA1, PI4KB, UBE2C, DPH7, NAA60, RIC8B, IQCH, DCAF8, YBX2, HNRNPH1, HMGN1, PIGU, SLC38A9, CLHC1, MFSD8, SSBP2, PGS1, VCF1, P4HA1, GRB10, RUBCNL, TTC8, CSPG5, GUSB, LHPP, KIF23, DENND2B, TYMS, JHY, EIF2S2, HNRNPA3, CAD, DYNC1LI2, PPP1R16A, MGST3, RHOA, TRPT1, IL17RB, ABI1, DAG1, SMUG1, RIC3, TRA2A, TBL1XR1, TAF6, COMMD4, SLU7, ATG13, ATAD3A, RFC2, FLOT2, SUN1, TMEM108, RBM23, NPRL3, AGBL3, HDAC11, TOMM40L, MYDGF, PCBP2, VEGFB, TBXAS1, MVB12A, SAXO6, HNRNPM, CYRIB, PREPL, PCYT2, KIAA0319, SEPTIN10, PSPH, TMTC3, STX3, RSU1, GALT, HNRNPD, FBXO11, MRPL43, IP6K2, ELOC, YY1AP1, CDKL3, KIF13B, CENPS-CORT, METTL26, BUD13, ZNF195, WASHC2C, MORF4L2, NAPB, CHFR, CDH24, DNM1, ZNFX1, RBM6, ZSCAN32, TRRAP, THYN1, XAF1, CCDC90B, UCHL5, MRI1, SUPV3L1, DRAM2, ABHD12, RHCE, TMUB2, ZNF592, GPATCH8, AKIP1, EIF2B4, RTN4, LRTOMT, PRR5L, BBS4, NUB1, ZNF415, NFIX, DOCK4, PTGES3, CIMAP3, MELK, CCDC163, ATP5PO, EPB41L1, DHRS12, SLC39A14, MUC1, TNPO1, MAPK9, CDKN3, CPNE1, SLC16A4, FYN, GGCT, STAU1, RARS2, PAM, C22orf23, EXOC6B, ABHD14A-ACY1, TMEM39A, NADK, RFC5, TACC3, PSME3IP1, CELF1, HLA-C, TOP3B, AFG1L, MBOAT2, ZNF620, PKM, INO80, FAM114A1, GRINA, RAC1, KXD1, POGLUT2, MRPL35, CDK19, RPS11, EPB41, TMEM68, RFTN1, VPS13B, ENDOV, PDSS2, ARID1B, LCMT1, TLE4, PABIR3, ZNF532, TMEM254, OGDH, LETMD1, LRP8, UCKL1, SLC9D1, TOR1AIP1, SLC71A2, MACROH2A1, MBD5, NPDC1, TDP1, ZCCHC17, FAM135A, SLC9B1, ARB2A, BDH1

Column: ADVS-10-2303561-s005.xlsx-RI_sig_AS_events-geneSymbol
Caption: Supplemental Table 3  Click here for additional data file
Genes (78): TMEM205, TRMT2A, SLC10A3, ZNF776, TIAL1, ARHGAP9, HCFC1R1, ZNF281, ZNF160, SLC46A3, SRSF2, BCKDHB, KRIT1, CELF5, BCL2L11, ARRDC1, RPRD2, ERCC2, ZNF142, ADARB1, NDUFA10, FRMD5, PLEKHG1, NSUN5, MFSD11, B3GAT1, ATP6V0B, SRSF1, MCM3, ARL6, C11orf24, TRIM5, SMARCAD1, LETMD1, INTS6L, CREBZF, HMGN3, RPL10, TK2, CCDC125, TMEM9, PPP2R2B, PML, MAF, MYCL, PABIR3, HNRNPM, BCS1L, GLG1, NAPEPLD, ZNF7, GLTPD2, ZNF334, PHF6, CUTA, PYCR1, AZIN2, ENDOV, ADAR, ZNF714, GLYCTK, CNPY1, ZMAT3, P3H1, B9D1, TMEM138, SRRM1, NACA, GPHRB, TRMT112, KHSRP, ZDHHC23, MSTO1, DPH7, PARG, TAPBPL, ADAT1, MRPS21

Column: ADVS-10-2303561-s005.xlsx-SE_sig_AS_events-geneSymbol
Caption: Supplemental Table 3  Click here for additional data file
Genes (835): AGAP4, LMO3, RPS6KB2, FBLN7, LZTFL1, URGCP, KMT5C, NKTR, HNMT, RCOR2, RPL5, QKI, ZNF567, PPP5C, RABGAP1L, ESS2, SNCAIP, RPUSD1, MIER2, RSRC2, HNRNPH1, ANKS3, CFAP210, UNK, RFC5, PDGFC, TRPT1, TMEM183A, APP, CAMTA2, CORO7, ZNG1B, ARHGEF10L, RTKN, TTC23, ZNF808, GNB1L, SKA3, CTTN, GBA1, EIF4H, BRCC3, AK2, LONRF3, ZNF573, ADAM32, WDR17, EEF1AKMT2, CARMIL2, ASAH2B, ABCC4, LETM1, AIFM2, DPP8, ECE1, MELK, PDIK1L, ASAP2, RHOT2, FXR1, ZNF248, PRDM8, CCDC157, HIPK3, MYH14, TRMT11, CYFIP1, ARSA, MICU3, HDAC11, ZNF254, KANSL2, BAZ1A, CRPPA, EMC7, EIF3E, S100A13, RPLP0, RARS2, L3MBTL1, CARM1, SPG21, GSN, CCDC66, SEPTIN10, TM9SF2, NCOA6, PEX11A, CYP39A1, NDUFS2, SMC5, RUMY3, ZNF565, STAG2, GRB10, PGS1, NDUFC1, BCL2L13, GOLIM4, PTTG1IP, TNRC6A, TCEAL9, ROPN1B, ANKFN1, ATG13, RPS6KC1, ABHD18, DOCK7, GRAMD2B, SLC25A39, PDE8B, MTIF2, ZNF638, ATOSA, LRRC17, SAXO2, NCALD, ELOC, CCM2, MAP3K7, MAZ, TMX3, CKAP2L, GRID2IP, ZNF136, SEMA5B, BKGD, SCLT1, VPS37C, CDHR1, CTSL, MCIDAS, ZSCAN32, KIF3A, MAMLD1, PML, PIK3CB, ANKRD12, KCTD20, NAA60, PDCD4, NFU1, TPT1, ASPM, KLHL24, CHL1, ZNF211, SUCO, ZRANB2, HEXIM2, ODF2, BCAP29, CCZ1B, STON2, ROBO2, GTF2H2, MYBBP1A, ZNF516, METTL5, RAB2B, EXOG, CLHC1, MCM3, HRAS, HMGN3, CTBP2, TOP3A, TMPO, RILPL1, ZNF415, TEP1, RACGAP1, ST7, EMSY, SEMA4F, FOXRED2, GPR161, GIGYF2, RBM41, EXD3, CSGALNACT1, MON2, CRYZ, XAF1, PRR13, SLC9B1, RAD51AP1, KIF9, LMF2, RGS19, WDPCP, SNX25, TLE4, AP1B1, POM121, USP33, MTERF2, GEMIN2, BORCS8, ATP6V0B, TUFT1, CEP164, RGL3, ARMC6, PRP4K, ATXN1, FYN, CLCF1, FCGRT, ITPRID2, ZNF266, PNPLA8, WASHC2C, MYO9B, RABGEF1, NOL8, WFDC3, PARP11, UPF3B, ATG16L2, POMGNT1, PPA2, PCED1A, SCARF2, SNAP25, FLNB, SDCCAG8, TBL1XR1, FKTN, PCDH15, GTF2A2, FAM228B, ARMCX5-GPRASP2, CPNE5, NCAPG2, SPARCL1, NAPB, PSME3IP1, ATP2A1, NPAS1, ZFYVE27, HSCB, ATP9B, ZNF202, TCFL5, PRDM5, P2RX6, SLC38A7, BCAS3, VIRMA, XPC, ZNF708, NDEL1, SYNCRIP, WDR31, NAPA, CSNK2A1, PRKDC, ARRB2, AP1G2, THAP6, CSNK1A1, CYRIB, LETMD1, PUF60, DHX30, KMT5B, SLC35D2, SPRING1, JMJD1C, LPGAT1, SMUG1, CENPK, SLC16A4, NHERF1, UTRN, POLR2J2, PRDM2, EFL1, CXorf38, ZNF419, TSEN2, COPE, MDH1, ENOX2, ANKRD16, PAQR3, ALDH4A1, UXS1, ECPAS, NTPCR, CEPT1, CYBC1, THRB, ALDH18A1, IDI1, ZNF17, IP6K2, NSD2, STK33, NAP1L1, PCBP2, PTPMT1, AMPD2, EIF3M, ARF4, NCOR2, MORF4L2, PLEKHJ1, TEX264, RNF181, TMEM143, UPP1, FGGY, HNRNPAB, POMT2, MYBL1, KCNQ2, LMF1, ZNF7, KIN, FAM111A, TMUB2, SERHL2, SAXO6, PRELID3A, PEX2, TANGO2, MAPDA, MYO5A, PTCH2, MECP2, ANAPC16, RASA4, ALG3, ANKRD36, SLC25A1, SCARB1, CLYBL, KCNH4, COLQ, FHOD3, TP53BP1, ADGRV1, TRPC4AP, KLRG1, TIMM8B, EPB41L1, NASP, GNAS, FAHD2A, SNX17, PPARD, DONSON, TMEM254, COG1, COL25A1, MARK3, KAZALD1, NEK9, SLC68A1, ABHD3, PITPNM2, FOXP2, HES4, WDR90, SAT2, TMEM260, PKM, KMT2C, MCM9, GTF2H2C, TRIM28, ZBTB41, SDR39U1, SCMH1, HINFP, LRP2BP, HNRNPUL1, CRELD2, PLEKHM2, PPIP5K1, PACSIN2, SRPK2, UQCC1, TP53I11, GZF1, CMTR2, P4HTM, CCDC183, FCRLB, FUBP1, RPL17, CCDC88A, DNAI7, ZNF383, NADK, C6orf52, VASH2, DST, BICD1, STK16, SMN1, DEMA1, UAP1, FARSB, METTL2B, UBAP2, SMPDL3A, STON1-GTF2A1L, FDXACB1, PPFIA4, SAT1, NT5C2, AMIGO2, EDA2R, UBE2J2, SLC25A30, DPY19L2, USP28, ARHGEF9, SLC9D1, XRN1, CNOT10, CACNB1, CTDSP2, CCDC186, SLC25A23, HNRNPM, MPRIP, FLNA, SPAG9, TNC, DNM1L, MYL6, HMBOX1, METTL27, ADGRB2, E2F6, EMP3, NEK3, UQCRB, CCDC15, P4HA1, TEDC2, FAM114A1, R3HDM2, ENDOV, NSDHL, GIPC1, OAZ3, ZNF133, SMC2, DTX2, RNF41, GLIS3, BEND7, SCML1, ATXN7L1, SIMC1, RBSN, PREB, C2orf80, SRGAP1, DNAJB14, VDAC2, UBR1, POSTN, MSI1, ELAC2, XRRA1, CHST8, CYLD, PLPP1, ECT2, KIAA1549L, MBTPS1, ENGASE, TTPA, WDR53, DHRS11, RDX, MOCS1, CYP2U1, PIK3C3, ABCB6, DOCK9, PPOX, DPY19L4, SRSF3, DENND2B, HAUS4, NFX1, ZFYVE16, AACS, CUL3, TRMT2B, RBBP8, FGF13, TTL, PCNP, PIGF, DFFB, RPS6KB1, GDPGP1, ZNF431, SAP30BP, SUN1, CFDP1, SLC9A8, MATCAP1, NAP1L4, ZDHHC6, NDUFAF6, EFEMP1, TMEM181, FBXO7, BICDL1, KTN1, MAPK8IP3, KIF21A, MRPS28, SNX15, TMEM18, CTBS, RAPGEF2, VCAN, GTF2I, TLE6, AHCYL2, SSBP3, SYP, TPRA1, FBXL13, ACADM, AGBL3, PRMT9, ELMOD1, ASL, PPFIBP1, DNAAF5, GK, KYAT1, EYA2, RPAIN, UPF3A, SEPTIN2, RABL2A, CLEC2D, DCAF1, CEP192, SENP5, IFT43, HDAC9, DYNC2I2, NUDT16L1, EXOC7, RAD52, BMP2K, BMP1, SSR4, ZNF519, TRPM3, ABLIM1, AMBRA1, ANO10, MAP3K4, ATP6V0D1, NFIX, SLC66A2, PACRGL, GLIPR2, SANBR, WDR49, CNIH1, KHK, CLIP1, BCS1L, PHYKPL, CSNK1D, SF3A3, TTC3, NIPA2, ZNF320, LARGE1, EPB41L5, MAGOHB, ARMC8, MAPT, FIGN, TSLIG1, BLOC1S1, MRI1, SETMAR, NAV2, SNX10, PCBP4, EEF1AKMT1, TAPBPL, LRRC42, TGDS, SRSF2, FBXO41, RNF146, VEGFA, PPP1CB, PPP2R3C, CDC45, ATP11A, UCKL1, BACC1, DELE1, TSPAN12, PRRT4, ARFIP2, SENP7, MRPS18C, ABCD4, ADCYAP1R1, ARID1B, CDC16, SLC36A4, UBXN11, ABCA2, CDKL3, ST7L, UNC5B, SLC3A2, PTK2B, KRIT1, VKORC1, BCORL1, LTBP1, ADAM23, SAR1B, SLCO4A1, WWP1, SEC16A, MYG1, HACE1, ZNF195, RMC1, LHPP, MAP7, KCNH3, ADA, ABHD1, QTMAN, PPCDC, GALE, DENND6A, TMEM63A, PSRC1, VRK3, VEZT, TTC39B, RNF144B, HESX1, METTL8, DHRSX, TRIQK, ELMOD3, TMEM116, RSPH10B, APH1B, YTHDF1, TSC2, CCDC18, TRPC1, CLSTN1, ANKMY1, KHDRBS3, AZIN1, HSDL2, ABCC5, ZNF502, AGTR1, CCDC148, SH3BP1, ARSG, CNIH3, CD200, RRM2, TRAK2, RAB1A, STT3B, LPCAT4, FOXM1, CENPS-CORT, ADPGK, SYNE2, MTMR14, RYK, DDB2, CAND2, ENOSF1, SULF1, FAT3, HYAL1, TNFRSF19, ULBP3, SLC25A29, ACAD10, PPIL6, SRSF6, KLHL8, DHRS12, PPP1R35, RHOBTB1, PDP2, CHMP3, PRKD1, PAM, C1orf52, HNRNPA3, LPIN1, NUBP1, SLC35D4, CNNM2, FYRD1, FANCB, DRAXIN, BPTF, UIMC1, EEF1D, TMEM59, ATP5MC2, COA8, SAXO4, ZNF229, PICALM, ECEL1, PUDP, PFKFB4, GOLGA4, EPB41L2, MPPE1, CAPN7, KIAA1328, DGLUCY, ABI1, ZNF844, ATP5MJ, MLIP, PI4KB, HEXD, PTBP3, CHFR, TACC2, EIF3H, CTRC, PI4KA, OSBPL11, NBAS, CHURC1-FNTB, PCMTD1, MEGF8, SPEN, PRKD2, TBC1D9B, CCDC90B, SLC25A14, ARHGAP4, ANKRD11, BACH1, NEK11, ZNF263, SPOP, GAS2L3, TRDMT1, MRNIP, RAP1GAP, LAS1L, MSANTD3, GATD1, LRRCC1, SEPTIN6, GNG7, NFYC, CDH24, PCNX2, WASHC2A, B4GALT6, SLC35F6, SYCE1L, RBM42, DYNLRB1, NEURL1B, CDK5RAP1, NPL, ZNF429, DTYMK, RAPGEF1, ERI3, ASB1, ZNF300, LRRC28, MAPKBP1, MTA1, TMEM62, OARD1, DENND1A, ARHGAP33, CMC2, HJURP, MSANTD1, SCOC, ZCWPW2, ANKRD13C, SLC9B2, PITPNM3, INTS6L, ENTREP3, NBPF8, CCDC163, ENTREP2, NDUFS8, TNRC18, OPHN1, ZNF507, BEAN1, SCART1, COA1, SECISBP2L, GNG4, TMEM230, CFAP91, SLC39A14, RGL1, CIMAP3, RPUSD3, PMF1, CPNE1, UPK3BL2, CNOT2
